Paper: PMC6205650
Gene lists read by software from the paper's tables and supplementary files (Rummagene). Names were converted to human gene symbols, whatever the organism studied; row order is not kept.

Column: pbio.2005264.s006.xlsx-Fig_2_and_Fig_S3_Data-Upstream_IPA_Analysis
Caption: **S1 Data**  Raw data files.All relevant raw data for main and supporting figures.(XLSX)  Click here for additional data file
Genes (240): CD151, RTKN, TLR7, MAPK3, C3AR1, OGA, SMARCA4, LMNA, TLR3, SP1, MAPK8, CSF2, TLR4, MED21, EHF, PSMD4, CARD9, PSMB9, NOD2, APOH, MAP3K14, F2, CD300LF, CASP8, IL1A, PSMB10, IL13, GNB1, IL17B, NONO, MERTK, APH1A, PRR7, ARAF, CTLA4, MEOX2, TBK1, PSEN2, PPARG, SPIC, PTPRR, PPP2R5C, KLK5, CD59, FGF5, HIF3A, EP300, CLEC2D, ATP8A2, WAS, IL17A, MYD88, IL17RA, RASGRP1, TNIP1, PRR5, TRAF6, PTGER2, EDN1, RAB1B, SPON2, CLCN3, NFX1, TRAF3, PRKN, PLAU, TFAP2A, PAK2, DGKA, SAMSN1, MLXIP, DGKZ, KIR2DL4, NFKB2, STXBP2, TRAIP, NPLOC4, PSMC3, DEPDC1, NFE2L2, PBK, UXT, PAF1, PHLPP2, IL10, TLR9, ZNF224, HPX, FGF6, FOXO3, TREM1, EIF2S1, CLEC4M, CASP1, ACBD3, PLA2G2F, IL1B, F10, IL4, CUBN, SRC, VAV1, PKD1, CSF1, ASH1L, IL36B, HERC2, PRKCQ, CNPY3, SNX17, STXBP1, CD226, OVGP1, ECSIT, SIT1, KRT10, DRD5, ERO1A, HSD17B14, GRAP2, APP, REL, ZFP36, HGF, C5, MYC, STAT3, PSMB8, UBQLN1, PRKACB, CARM1, ITGB1, RIPK2, IL17C, ACOD1, FCER1G, HTT, PTPRH, MSC, NPSR1, UFD1, GTF2B, NR3C1, FGF9, GNAT1, RAD50, TRAF2, ULBP1, TRAF3IP2, NFKBIA, SMPX, PTPRJ, NR1D1, NFKB1, CFTR, BIRC3, FN1, BCL3, RELA, ALOX15, TET2, HAMP, GNG2, P2RX7, IL33, XDH, IRAK4, HOXA9, CD3E, VANGL2, RAMAC, ESR1, MAPK9, GNB2, RPS14, TRIM71, RAF1, IL5, BCL2A1, CADPS, IL36G, PTPN11, GADD45GIP1, IFNG, MED7, F7, CA9, INSIG1, TGM2, APOE, DTNB, CD40LG, NOX5, TYK2, POU3F4, IL2, SOCS6, CEBPB, AKT1, PPM1B, SLA2, CASP2, TNFRSF8, RNASEH2A, S100A8, OSM, SOCS1, PRDM1, ABCB4, TICAM1, TRADD, FOS, TNFSF11, SHC1, MAPKAPK5, DUSP14, JUN, GAS6, TANK, KIDINS220, TNF, CFLAR, CD40, NFE2L1, STK11, LIPE, FBXL5, CHCHD6, EIF4E, CAMP, KRAS, EIF2AK3, IRAK1BP1, YWHAE, FBXO3, STAG2, FOSL1, IRF6, MRE11, TRAT1
